Paper: PMC11388703
Gene lists read by software from the paper's tables and supplementary files (Rummagene). Names were converted to human gene symbols, whatever the organism studied; row order is not kept.

Column: mmc1.docx-4-Protein
Genes (7): CYP27A1 CYP8B1 PPP1R3G NR1H4 CYP7A1 GPBAR1 CYP7B1
